Paper: PMC12256379
Source: Rummagene, which extracts columns of genes from supplementary tables. Genes are given as human symbols even where the study used another organism, and not in the table's order.

Column: 12672_2025_Article_2834.nxml-Table_1-Hub_Genes
Genes (9): BIRC5 BUB1B CALML3 CCR9 IL1B KRT5 MUC5B MYC TP53
